Paper: PMC12524049
Source: Rummagene, which extracts columns of genes from supplementary tables. Genes are given as human symbols even where the study used another organism, and not in the table's order.

Column: animals-15-02847.nxml-Table_3-Gene_Symbol
Genes (7): GAPDH, CAT, SOD1, HSPA1A, NR3C1, HSP90AA1, BAX
